Gene lists read by software from the paper's tables and supplementary files (Rummagene). Names were converted to human gene symbols, whatever the organism studied; row order is not kept.

Genes (56): ADA ARTN AXIN1 CCL11 CCL19 CCL20 CCL23 CCL25 CCL28 CCL3 CCL4 CD244 CD40 CD5 CD6 CD8A CDCP1 CST5 CX3CL1 CXCL1 CXCL10 CXCL11 CXCL5 CXCL6 CXCL8 CXCL9 DNER GDNF HGF IL10 IL13 IL18 IL2 IL33 IL4 IL5 IL6 IL7 KITLG LIF LTA NRTN OSM SIRT2 SLAMF1 STAMBP SULT1A1 TNF TNFRSF11B TNFRSF9 TNFSF10 TNFSF11 TNFSF12 TNFSF14 TSLP VEGFA
Column: pnas.2220272120.sd07.xlsx-Sheet1-Dataset_S7_Serum_markers_altered_by_COVID-19_detected_by_proteomics_Olink; pnas.2220272120.sd08.xlsx-Sheet1-Dataset_S8_Serum_Biomarkers_before_and_after_treatment_measured_by_Olink
Caption: Dataset S07 (XLSX)  Click here for additional data file

Genes (445): AARS1 ABCD2 ACACB ACSF3 ACTB ACTG1 ACTR1A ACTR3 AFAP1 AGFG2 AKTIP AP2B1 AREG ARFGEF2 ARID5A ARL4C ARPC5 ARRDC2 ATF4 ATF7IP ATP6V0E2 ATR AVPI1 BCL2L1 BCL3 BEST1 BHLHE40 BRD1 BRD8 BRWD1 BTG2 BTG3 BTN3A2 C14orf119 C14orf132 C16orf54 C1orf74 C5orf63 CALHM2 CAMK2G CAPN1 CASP2 CASP4 CBX5 CCDC144A CCNL1 CD200R1 CD27 CD40LG CD53 CD55 CD6 CD69 CD83 CDK11A CDK2AP2 CDK4 CDKN1A CEMIP2 CENPC CENPP CEP290 CERT1 CFAP298 CHCHD1 CHD1 CHD4 CHD7 CHMP1B CIB1 CISH CLDND1 CLIC1 CLK1 CNOT2 CNOT6L CNPY2 COG4 CORO1A CREM CRLF3 CRTC2 CSRNP1 CXCR4 CYB561D1 CYBC1 CYCS DAXX DAZAP2 DBF4 DCTN4 DCTN6 DDIT3 DDIT4 DDX21 DDX24 DDX39A DDX3X DENND2D DENND3 DENND4A DHCR7 DMAC1 DNAJA3 DNAJB1 DRC2 DUS3L DUSP10 DUSP2 DUSP4 DUSP5 DUSP7 DYNLT1 EIF1 EIF1AD EIF2AK2 EIF4A1 EMC4 ENC1 EPHA1 ERCC6L2 ESYT1 ETF1 ETV3 EZR FAM217B FANCF FCMR FGD3 FGF13 FHIP2A FKBP15 FMNL1 FMNL3 FOSL2 FOXO1 FRS2 FTH1 FURIN FYB1 FYN G3BP2 GABARAPL1 GADD45B GGA2 GIMAP1 GIMAP2 GIMAP4 GIMAP5 GIMAP6 GIMAP7 GIMAP8 GLRX GNAS GPCPD1 GPR132 GPR171 GSPT1 H3-3B HAUS3 HAUS8 HDAC1 HERC1 HERPUD1 HIF1A HIPK1 HMGB2 HMGN2 HMGN4 HNRNPDL HPS3 HRH2 HSH2D HSPA1A HSPA5 HSPA8 HSPA9 ICAM3 ICOS IDI1 IDS IFI44 IFI6 IKZF5 IL21R IL4R ING4 IRS2 ITPRIP JAML JMJD6 JMY JOSD1 JPT1 JUNB KANSL2 KAT6A KBTBD2 KDM2A KDM6A KDM7A KHNYN KIAA0040 KLF10 KLF11 KLF3 KLF7 KLHL21 KLHL22 KRR1 LAIR1 LAP3 LASP1 LBH LCK LCP2 LDHA LDHB LDLRAP1 LEPROTL1 LGALS9 LIMA1 LITAF LMBR1L LPAR6 LPXN LRRN3 LUC7L2 LY9 LYPD3 MADD MAP3K2 MAPK1IP1L MARCHF6 MCM6 METRNL METTL13 MKRN1 MORF4L1 MRPL52 MRPS14 MRPS31 MRPS6 MTCH1 MTFP1 MTNAP1 MX1 MXD4 MYC MYCBP2 NABP1 NCOR2 NDUFA6 NFKB1 NFKBIA NFKBIZ NGDN NOL9 NPAS3 NR4A2 NR4A3 NUAK2 NUP62 OARD1 OASL ODC1 OSER1 OSM OTULIN PAPSS1 PARP1 PDE4B PDE4D PELI1 PER1 PFKFB3 PIGA PIK3IP1 PIK3R1 PIM3 PLEKHA2 PLEKHO1 PLK3 POLR3E PPM1A PPP1R12B PPP1R16B PPP2R5C PRKACB PRKCD PRUNE1 PSMD7 PSME4 PTAR1 PTMA PTP4A1 PTPN6 PTS PYCARD RAB5B RAB7A RAC2 RAPGEF2 RASA3 RASGEF1B RB1CC1 RBM3 RBM38 RBM8A RCL1 RELB RGS1 RGS14 RGS2 RHBDD2 RIOK3 RIPK1 RIT1 RLIM RNF125 RNF20 RNF214 RPA2 RPS6KA1 RSRC2 RUNX3 S1PR2 SAP18 SARAF SAT1 SBDS SBNO1 SC5D SCAMP2 SDCBP SEC14L2 SEC22B SELENOK SERINC1 SERTAD1 SETD1B SF3B1 SGK1 SH2D3C SH3KBP1 SIRPG SIT1 SKI SKIL SLAMF1 SLC16A3 SLC16A6 SLC2A3 SLC35E2B SLC7A5 SLF2 SMAD7 SMAP2 SMPD4 SNED1 SNRPA1 SNRPD1 SNX14 SOCS3 SPECC1L SPRYD3 SREK1 SRGN SRP19 SRSF2 SRSF7 ST6GAL1 STIP1 STK38 STRN3 TAGAP TBC1D15 TDRKH TENT4B TENT5C THEM6 THEMIS THOC2 TIMM23 TIPE2 TMED4 TMEM52B TMEM63A TNFAIP3 TNFAIP8 TOE1 TP53BP2 TRAF3 TRAF3IP3 TRAF5 TRAT1 TRIM52 TRIP11 TSC22D3 TSPYL2 TUBB2A TWF2 UBC UBE2B UBE2Z UBQLN2 UBR1 ULK1 UNC45A UNG UPP1 USO1 USP11 USP3 USP36 VPS33A VPS35 VPS37B VSIR WDR26 WDR6 WDR74 WHAMM WTAP YME1L1 YPEL5 YWHAZ ZBTB1 ZBTB21 ZC3H12A ZC3H14 ZFAND2A ZFP36 ZFP36L2 ZNF234 ZNF318 ZNF326 ZNF331 ZNF337 ZNF33B ZNF394 ZNF420 ZNF816 ZNFX1 ZPR1
Column: pnas.2220272120.sd01.xlsx-Sheet1-Dataset_S1_Differently_expressed_genes_comparing_all_COVID-19_subjects_at_baseline_vs_Healthy_controls_using_Bulk_RNA-seq
Caption: Dataset S01 (XLSX)  Click here for additional data file

Genes (1951): AAK1 AAMP AARS1 AASDHPPT ABCA1 ABCA7 ABCC5 ABCD4 ABCF1 ABHD16A ABHD4 ACBD7 ACOT9 ACSL1 ACSL3 ACVR1B ADA ADAM17 ADAM28 ADAM8 ADAM9 ADAMTS4 ADAR ADARB1 ADGRD1 ADGRE3 ADH1B ADH5 ADHFE1 ADM ADNP2 ADORA2A ADPRS ADRA2B ADSL ADSS2 AEN AFF4 AGAP6 AGFG1 AGGF1 AGO2 AGO4 AGPAT2 AHCTF1 AHCY AHR AHSA1 AKAP8 AKIRIN2 AKNA AKR7A2 ALAS1 ALCAM ALDH1A1 ALDH3A2 ALDH8A1 ALDH9A1 ALG3 ALKBH3 AMPD2 ANAPC5 ANAPC7 ANKDD1A ANKH ANKLE2 ANKRD10 ANKRD28 ANKRD9 ANKZF1 ANP32A ANPEP AP1G1 AP1M1 AP2A2 AP3M1 APBB3 APC APEH APEX1 APLP1 APOBEC3A APOBEC3B APOL2 APOL3 AQP9 ARAP3 AREG ARF6 ARFGEF2 ARFIP1 ARFRP1 ARHGAP1 ARHGAP24 ARHGAP25 ARHGAP26 ARHGAP27 ARHGAP30 ARHGAP9 ARHGDIA ARHGEF10L ARHGEF40 ARID3B ARID5A ARID5B ARIH1 ARL10 ARL11 ARL14EP ARL4A ARL4C ARL5B ARL6IP4 ARL6IP5 ARMC7 ARMCX5 ARPC5L ARRB1 ARRDC1 ARRDC4 ASB13 ASGR1 ASPH ASTE1 ASTL ATF3 ATF4 ATG16L2 ATG2A ATP10A ATP11B ATP13A2 ATP13A3 ATP1A1 ATP1B3 ATP1B4 ATP2A2 ATP2B1 ATP2B4 ATP5F1A ATP6V0A1 ATP6V0A2 ATP6V0C ATP6V0D2 ATP6V1A ATRX ATXN1L ATXN7L3B AVPI1 AXL AZIN1 B3GALT1 B3GNT5 B4GALNT2 B4GALT1 B4GALT5 BABAM2 BACH1 BAIAP2L1 BAP1 BATF BCL2A1 BCL3 BCL6 BCL7B BCLAF1 BCLAF3 BFAR BHLHE40 BICD2 BIN1 BIN2 BIN3 BLCAP BLOC1S2 BLTP3B BLVRA BOD1L1 BOLA1 BRAF BRD10 BRD2 BRD3 BRD8 BRIP1 BRPF3 BST1 BTBD19 BTF3L4 BTG1 BTG3 BTN2A1 BTN2A2 BTN3A2 BTN3A3 BUB3 BZW1 C11orf21 C11orf24 C14orf119 C16orf54 C17orf107 C1orf210 C2 C2CD2L C2CD3 C3AR1 C5AR1 C5AR2 C5orf58 C6orf47 C8orf34 CACNA2D3 CACNG8 CALHM2 CALM2 CAMK2G CAMSAP1 CANT1 CAPN1 CAPN7 CARD16 CARD19 CARD8 CARHSP1 CASP1 CASP10 CASP2 CASP4 CASP8AP2 CASP9 CAT CBR1 CBX6 CBX7 CCAR2 CCDC186 CCDC22 CCDC59 CCDC66 CCDC9 CCL2 CCL3 CCL3L3 CCL4 CCL4L2 CCL5 CCL7 CCM2 CCNB1IP1 CCND2 CCNDBP1 CCNH CCNK CCNL1 CCR1 CCR2 CCR4 CCR5 CCRL2 CCT3 CCT4 CCT6A CCT8 CD1D CD22 CD226 CD244 CD300E CD300LB CD300LF CD33 CD44 CD48 CD55 CD58 CD63 CD81 CD83 CD9 CDADC1 CDC16 CDC23 CDC37 CDCA4 CDCP1 CDH17 CDH23 CDK2AP2 CDK9 CDKN1A CEBPA CEBPB CENPC CEP104 CEP126 CEP170 CEP295NL CEP68 CFAP263 CFAP298 CFDP1 CHAF1A CHCHD1 CHD1 CHD4 CHD9 CHKA CHLSN CHMP1B CHMP4A CHSY1 CIAO3 CIITA CITED2 CKAP4 CLCF1 CLEC12A CLEC4A CLEC5A CLEC7A CLIP1 CLIP4 CLK1 CLK2 CLNK CLNS1A CLTA CLU CMPK2 CMTM3 CMTR2 CNN2 CNOT1 CNOT8 CNST COG2 COG3 COLEC12 COMMD3 COMMD6 COMMD8 COMMD9 COPS2 COPS7A COQ10B COQ2 COQ4 COQ5 COQ9 CORO1A CORO1B CORO1C COX15 COXFA4L3 CPEB2 CREBL2 CREBRF CRELD1 CREM CRKL CRLF2 CRLF3 CRTAP CRY2 CSE1L CSF1 CSF1R CSGALNACT2 CSNK1A1 CSRNP1 CSTF2T CTBP2 CTDSP1 CTDSP2 CTNNB1 CTNND1 CTSL CUL4A CUTC CWC25 CWF19L2 CX3CR1 CXCL16 CXCL2 CXCL3 CXCL8 CXCR4 CYB561D1 CYB561D2 CYB5D1 CYB5R1 CYBB CYBC1 CYBRD1 CYCS CYLD CYP27A1 CYP27C1 CYP51A1 CYRIA CYTH1 CYTIP DAPP1 DAXX DCAF12 DCLRE1B DCLRE1C DCP1A DCTN2 DCUN1D3 DDA1 DDAH2 DDB1 DDIT3 DDIT4 DDX1 DDX17 DDX21 DDX23 DDX24 DDX3X DDX56 DDX60 DDX60L DELE1 DENND10 DENND1B DENND4A DENND5A DENND6A DEXI DGCR2 DGLUCY DHPS DHRS3 DHRS4 DHX16 DHX34 DIP2A DIRAS2 DKC1 DLST DNAH17 DNAJA1 DNAJA3 DNAJB1 DNAJB14 DNAJB5 DNAJC21 DNTTIP2 DOCK10 DOCK5 DOK1 DOK2 DOT1L DPEP2 DPF2 DPH1 DPH5 DPH7 DR1 DRAM1 DSE DTD1 DTWD1 DTX4 DUS2 DUSP2 DUSP22 DUSP5 DUSP7 DVL3 DYNC1LI1 DYNC2LI1 DYNLL1 DYRK4 E2F4 EAF1 ECD ECE1 ECPAS EDEM1 EDEM3 EDRF1 EEA1 EEF1A1 EEF1AKMT4 EEF1B2 EEF1G EEF2 EEIG2 EFHD2 EFR3A EGR1 EGR2 EGR3 EHD1 EHD4 EHMT2 EIF2AK2 EIF2AK3 EIF2S2 EIF3L EIF4A1 EIF4B EIF4E EIF4E2 EIF4EBP1 EIF4EBP3 EIF4ENIF1 EIF5 EIF5A ELF1 ELL ELL2 ELOC ELOVL1 EMC2 EMC3 EMD EMG1 EMILIN2 EML4 EMP1 EMP3 ENAH ENGASE EP300 EPC1 EPHB2 EPRS1 EPSTI1 EREG ERGIC1 ERICH1 ERMAP ERMN ERN1 ERVK3-1 ESD ESYT2 ETF1 ETNK1 ETS2 ETV3 ETV6 EXOSC6 EXPH5 EZR F2RL1 F3 FABP5 FAM107B FAM110A FAM111A FAM133B FAM20A FAM20C FAM217B FAM222B FAM234B FANCI FARP2 FARSA FBL FBP1 FBRS FBXL15 FBXO33 FBXO48 FBXW7 FCAR FCER1G FEM1C FFAR1 FFAR2 FGD2 FGD3 FGD4 FGFRL1 FGL2 FKBP4 FLAD1 FLI1 FLNB FLOT2 FLT1 FLVCR2 FMNL1 FMO5 FN3KRP FNDC3B FNIP1 FNIP2 FNTB FOSL1 FOSL2 FOXN3 FOXO3 FRAT1 FRAT2 FRMPD1 FSAF1 FSIP1 FTH1 FTSJ3 FURIN FUT9 FYB1 FZR1 G0S2 GAB2 GABARAPL1 GABPB1 GADD45B GALNS GALNT7 GALT GAPT GAS2L3 GASK1B GATAD2A GBA2 GBGT1 GBP1 GBP2 GBP5 GCA GCDH GCNT2 GDE1 GDI2 GFOD1 GGA1 GGA2 GGNBP2 GGPS1 GIMAP1 GIMAP2 GIMAP4 GIMAP5 GIMAP6 GIMAP7 GIMAP8 GIT2 GK GK5 GLE1 GLRX GLUL GMEB1 GMFB GMPR GNA12 GNA13 GNA15 GNE GNL1 GNPAT GOLT1B GP6 GPAA1 GPCPD1 GPN3 GPR132 GPR162 GPR183 GPR35 GPR84 GPRIN3 GPS1 GRAMD1A GRAMD1B GRHPR GRK3 GRM6 GRPEL1 GTF3C5 GTPBP1 GTPBP4 GUCD1 GUSB GVQW3 GZF1 H1-0 H2AC25 H2AJ H2BC21 H3-3B H4C3 HADHA HAGH HAL HAPSTR1 HARS2 HAUS8 HAVCR2 HBEGF HCAR2 HCAR3 HCK HDAC5 HDAC7 HDHD3 HDHD5 HEATR5A HECA HEG1 HELZ2 HENMT1 HERC2 HERC5 HERC6 HGF HHEX HIC1 HIF1A HIF1AN HIPK3 HIVEP3 HLA-DMB HLX HMGA1 HMGA2 HMGB3 HMGCL HMGCR HMGXB3 HMGXB4 HMOX1 HNRNPA3 HNRNPDL HNRNPF HNRNPL HPF1 HRH2 HS3ST1 HS3ST3B1 HSD17B4 HSD3B7 HSH2D HSPA1A HSPA6 HSPA8 HSPD1 HSPH1 HTT HUS1 HVCN1 IAH1 IARS2 IBA57 ICA1L ICAM1 ID1 ID2 IDI1 IER2 IER3 IFFO1 IFI27 IFI30 IFI44 IFI44L IFI6 IFITM1 IFITM10 IFITM2 IFITM3 IGBP1 IGSF6 IHO1 IL10 IL16 IL17RA IL1B IL1R1 IL1R2 IL1RAP IL1RN IL3RA IL4I1 IL7R ILF3 IMMT IMP3 IMPACT IMPDH2 ING4 ING5 INSIG1 INTS1 INTS3 INTS5 INTS8 INTS9 IPCEF1 IPO11 IPPK IQCE IQGAP1 IQSEC1 IRAK1 IRAK2 IRF2 IRF2BP2 IRF3 IRF4 IRF7 IRF9 IRGQ ISCU ISG15 ISG20 ITFG2 ITGA4 ITGA5 ITGAE ITGAX ITGB1 ITGB7 ITPKB ITPRID2 ITPRIP IVNS1ABP IWS1 IZUMO2 JADE1 JAML JARID2 JKAMP JMJD1C JMJD6 JMJD8 JOSD1 JUND JUP KAT2A KATNA1 KBTBD11 KBTBD2 KBTBD8 KCNB1 KCNE3 KCNE4 KCNV1 KCTD12 KCTD7 KDM2B KDM6B KIAA0040 KIAA0319L KIAA0513 KIAA1958 KIF1B KLB KLF10 KLF11 KLF2 KLF3 KLF9 KLHDC3 KLHDC7B KLHL6 KPNB1 KRCC1 KYAT3 KYNU LAIR1 LAMB3 LANCL2 LARS1 LAS1L LASP1 LAT2 LCOR LCP2 LCTL LDLR LGALS3BP LHFPL2 LILRB4 LIMD1 LIMD2 LIMK2 LIMS1 LIPN LITAF LMNA LNPEP LOC102724023 LONRF1 LONRF3 LPAR6 LPCAT1 LPIN1 LRG1 LRPPRC LRRC25 LRRC8B LRRC8D LRRFIP1 LRRK2 LSM4 LTA4H LTBR LUC7L2 LUC7L3 LY6E LY6G5B LYN LYPLAL1 LYST MACROH2A1 MAFB MAFF MAFG MAGT1 MALSU1 MALT1 MAML2 MAN1A1 MAN1A2 MANSC1 MAP1LC3B MAP2K1 MAP2K3 MAP3K3 MAP3K7 MAP3K8 MAPK13 MAPK1IP1L MAPK6 MAPK7 MAPK9 MAPKAPK2 MAPRE1 MARCHF5 MARCHF6 MARCKS MARCKSL1 MARF1 MASTL MAT2B MATR3 MAU2 MAVS MBNL1 MBP MCL1 MCMBP MCOLN1 MDM2 MED13 MED13L MED22 MEF2A MEF2D MEFV MEGF9 MELTF MET METRNL METTL1 METTL13 METTL17 METTL21A METTL2B METTL3 MFN2 MFNG MFSD12 MFSD8 MGA MGAT2 MGST2 MICAL2 MICALL1 MIDN MIEF1 MIER2 MIGA2 MINDY1 MIOS MIS18BP1 MITD1 MIXL1 MKKS MKNK1 MMACHC MMP19 MN1 MNDA MNT MOAP1 MOGS MON1A MORF4L2 MOV10 MPHOSPH10 MPHOSPH6 MPHOSPH8 MPP1 MPV17 MPV17L MRAS MRFAP1L1 MRM2 MRPL17 MRPL18 MRPL34 MRPL35 MRPL36 MRPL49 MRPS11 MRPS14 MRPS18B MRPS27 MRPS31 MRPS33 MRPS34 MRPS35 MRPS5 MRPS6 MRPS9 MRS2 MS4A14 MS4A4A MS4A4E MSL1 MSL3 MSR1 MSRB1 MSTO1 MT2A MTCH1 MTF2 MTHFR MTIF3 MTMR6 MTPAP MTSS1 MX1 MX2 MXD1 MXD3 MXI1 MYADM MYCL MYD88 MYH10 MYLK3 MYO10 MYO1F MYO6 MYO9B N4BP2 N4BP2L2 NAAA NAB1 NAB2 NACC2 NADK NAGK NAIP NAMPT NAP1L1 NAPG NATD1 NBPF1 NBR1 NCAPD3 NCAPH2 NCF1 NCF2 NCOA4 NCR3LG1 NDE1 NDEL1 NDRG1 NDUFA8 NDUFS3 NDUFV1 NECAP1 NECAP2 NEDD4L NEMF NEU1 NEURL4 NFAM1 NFAT5 NFATC1 NFE2 NFE2L2 NFIL3 NFKB1 NFKBIA NFKBID NFKBIE NFKBIZ NFXL1 NFYB NHLRC3 NHSL2 NIBAN2 NIF3L1 NINJ1 NIT1 NKAPD1 NKG7 NLRC4 NLRP12 NLRP3 NLRX1 NMD3 NOA1 NOB1 NOCT NOL12 NOL4L NOP56 NOTCH2NLA NOTCH2NLC NPC1 NPM1 NPRL2 NR1H2 NR4A1 NR4A2 NR4A3 NRDE2 NRIP1 NRIP3 NSFL1C NSL1 NSMAF NSUN5 NT5C NTSR1 NUAK2 NUDC NUP153 NUP214 NUP58 NUP85 NUP98 NXT1 OAS3 OASL OAZ2 OCLN OGDH OGFOD2 OGFRL1 OLR1 OPA1 OPA3 OR2A5 OR2B11 OR7C1 OR7G2 ORC6 OSCAR OSGEP OSM OTOF OTUD1 OTULINL OXA1L OXLD1 OXSR1 P2RX1 P2RX4 P2RY13 P2RY8 PABPC4 PAFAH1B1 PAK1 PAN2 PANK2 PAQR7 PARD6B PARP14 PAXX PCBP1 PCDHGA8 PCED1A PCTP PCYOX1L PDCD1 PDE12 PDE4A PDE4B PDE6A PDE8A PDHB PDK3 PDLIM5 PDLIM7 PEAK1 PEDS1 PER2 PEX11B PFDN1 PFKFB3 PFKL PFKM PFKP PGBD2 PGM2 PGPEP1 PHACTR1 PHACTR4 PHF14 PHKG2 PHLDA1 PHYKPL PI4K2A PI4KA PIAS3 PID1 PIGA PIGBOS1 PIGC PIGF PIGM PIK3CD PIK3R1 PIK3R5 PIM3 PINK1 PIP4K2B PIP4P1 PISD PKN2 PLAA PLAC8 PLAUR PLBD2 PLCB2 PLCD1 PLCXD1 PLEC PLEK PLEKHG2 PLEKHH2 PLEKHJ1 PLEKHM1 PLEKHM2 PLEKHO2 PLIN2 PLK2 PLK3 PLLP PLPPR2 PLSCR1 PNISR PNMA2 PNP PNPLA8 PNPT1 POLB POLD3 POLD4 POLG POLL POLR1F POMK POMP PPARD PPARG PPBP PPCDC PPID PPIE PPIF PPIL4 PPM1A PPM1D PPM1G PPP1CA PPP1CC PPP1R15A PPP1R21 PPP1R3B PPP2CA PPP2R2A PPP2R5A PPP5C PPRC1 PRAM1 PRDM1 PREB PREPL PRKAB2 PRKAG2 PRKCD PRKCE PRKD3 PRMT2IP PRMT5 PRMT7 PRMT9 PRP4K PRPF6 PRR33 PRRC1 PRUNE1 PRXL2C PSIP1 PSKH1 PSMB5 PSMC6 PSMD12 PSME4 PSMG3 PSPN PTBP2 PTDSS1 PTGER2 PTGES PTGES3 PTGR2 PTGS1 PTGS2 PTP4A1 PTPN1 PTPN12 PTPN18 PTPN7 PTPRE PTRH2 PTS PURB PUS10 PUSL1 PVR PWP1 PWWP2A PXMP4 PYGL PYROXD1 QARS1 QNG1 R3HDM1 RAB10 RAB11FIP4 RAB14 RAB1A RAB20 RAB21 RAB24 RAB37 RAB3D RAB3GAP1 RABGEF1 RABL3 RAD23B RALBP1 RALGDS RANGRF RAP1B RAP1GAP2 RAP2B RAPGEF1 RAPH1 RARA RARG RASA3 RASGEF1B RASSF1 RASSF3 RASSF4 RASSF5 RASSF7 RBBP5 RBBP6 RBBP8 RBL2 RBM14 RBM39 RBM4B RBM6 RBM7 RCBTB2 RCC2 RCHY1 RCN3 RCSD1 REC8 REL RELB RELT RETREG3 RETSAT REX1BD RFX2 RGCC RGL1 RGS1 RGS10 RGS14 RGS18 RGS19 RGS2 RGS3 RHBDD3 RHBDF2 RHBDL2 RHEB RHNO1 RHOC RHOQ RHOU RIMOC1 RIN2 RIOK3 RIOX2 RIPK2 RIPK3 RIPOR3 RIT1 RLF RLIM RMND5A RNASE2 RNF11 RNF111 RNF113A RNF152 RNF166 RNF19A RNF2 RNF20 RNF207 RNF34 RNF38 RNF44 RNMT RPA1 RPA2 RPAP3 RPL10 RPL22 RPL3 RPL4 RPL5 RPLP0 RPP25L RPRD1A RPRD1B RPS19 RPS19BP1 RPS3A RPS6KA1 RRBP1 RSAD1 RSAD2 RSRC2 RSRP1 RTN1 RUMY1 RUNX1 RUNX3 S100A10 S100Z S1PR4 SAFB SAMD4A SAMHD1 SAMM50 SAMSN1 SAP30BP SARS1 SASH3 SAT1 SATB1 SBDS SBF2 SCAF11 SCARB1 SCNM1 SCO2 SCRN1 SDAD1 SDC2 SDC3 SDC4 SDE2 SDHA SDHAF2 SDS SEC14L1 SEC16A SEC61A1 SELENOK SELPLG SEMA4B SENP5 SEPTIN6 SERPINB10 SERPINB2 SERPINB9 SERPING1 SERTAD1 SET SFMBT2 SGF29 SGK1 SH2B1 SH2B3 SH3BP2 SH3BP5 SH3TC1 SHCBP1 SHMT2 SIGLEC1 SIGLEC9 SIN3B SIPA1L1 SIRAL1 SIRPB2 SKI SKIL SLA SLC11A1 SLC15A3 SLC16A6 SLC1A3 SLC1A5 SLC22A4 SLC24A4 SLC25A11 SLC25A13 SLC25A20 SLC25A25 SLC25A28 SLC25A34 SLC25A37 SLC26A11 SLC26A2 SLC2A1 SLC2A3 SLC2A9 SLC30A4 SLC35A1 SLC35A5 SLC35B2 SLC35E1 SLC35E2B SLC35E3 SLC35E4 SLC38A10 SLC38A12 SLC3A2 SLC40A1 SLC43A2 SLC43A3 SLC46A2 SLC46A3 SLC4A5 SLC66A3 SLC6A12 SLC6A6 SLC7A11 SLC7A5 SLC8A1 SLC9A8 SLC9A9 SLCO4A1 SLX4IP SMAD3 SMAD7 SMARCE1 SMC3 SMG6 SMOX SMPD4 SMURF1 SNAI1 SNAP47 SNN SNRK SNRPA1 SNX1 SNX11 SNX20 SNX27 SNX33 SNX8 SNX9 SOCS3 SOD1 SOD2 SORL1 SOS1 SOX4 SP1 SPAG5 SPAG9 SPATA13 SPATS2L SPDYE8 SPEN SPHK1 SPI1 SPPL2A SPRED2 SPRY2 SPSB2 SQLE SRA1 SRC SREK1 SRGAP1 SRGAP2 SRGAP2B SRGAP2C SRGN SRPRB SRSF1 SRXN1 SSH1 SSR1 ST3GAL1 ST6GAL1 STARD4 STARD8 STAT5A STAT5B STAT6 STING1 STIP1 STK10 STK38 STK38L STK4 STK40 STX16 STX1A STX4 STX6 STX7 SUB1 SUFU SUGT1 SUMF1 SUPT6H SWAP70 SWI5 SYAP1 SYNE3 SYNJ1 SYNJ2 SYNPO2 SYNPO2L SYT5 SYTL1 TAB2 TAB3 TACC1 TACC3 TADA1 TAF13 TAGAP TAMALIN TANGO2 TARBP2 TARS1 TBC1D10C TBC1D14 TBC1D2B TBC1D7 TBK1 TBL1XR1 TCEANC TCEANC2 TCF25 TCHP TCN2 TCOF1 TENM4 TENT4A TENT4B TEP1 TEX2 TEX264 TFCP2 TFRC TG TGFB1 TGFBR2 TGIF1 TGM2 THAP11 THAP3 THAP4 THBD THBS1 TIA1 TICAM1 TIMM22 TIMM44 TIMP1 TIPE2 TIPE3 TIRAP TK2 TLCD2 TLCD5 TLE3 TLE4 TLNRD1 TLR1 TLR8 TM6SF1 TM9SF2 TMCC3 TMED7-TICAM2 TMEM101 TMEM107 TMEM11 TMEM115 TMEM119 TMEM129 TMEM144 TMEM170B TMEM185B TMEM187 TMEM214 TMEM223 TMEM229B TMEM245 TMEM273 TMEM39B TMEM41B TMEM43 TMEM52B TMEM69 TMEM80 TMLHE TMOD2 TNF TNFAIP2 TNFAIP8 TNFRSF10C TNFRSF12A TNFRSF1A TNFRSF21 TNFRSF8 TNFSF10 TNIP1 TNNT1 TNRC6C TNS1 TOB1 TOM1 TOMM40L TOP1 TOP3B TOX4 TP53BP1 TP53BP2 TP53INP2 TPCN1 TPCN2 TPD52L2 TPM3 TPM4 TPPP3 TPT1 TRA2B TRAF3IP3 TRAF6 TRAF7 TRAFD1 TRAM2 TRANK1 TRAPPC10 TRAPPC11 TRAPPC4 TRAPPC6A TRAPPC6B TREM1 TRIAP1 TRIB1 TRIM13 TRIM21 TRIM27 TRIM5 TRIP11 TRIP4 TRMO TRMT6 TRMU TSC22D1 TSC22D2 TSKU TSPAN32 TSPAN4 TSPOAP1 TSPYL2 TTC13 TTC27 TTC31 TTC39B TTC4 TTC5 TTC9C TTYH3 TUBA1C TUBB2A TUBB4B TUBB6 TUT7 TXNDC11 TXNIP UBA6 UBAP1 UBASH3B UBC UBE3B UBXN2A UGP2 UGT8 UMPS UPB1 UPK1B UPP1 USO1 USP1 USP18 USP3 USP30 USP36 USP39 USP4 USP48 UTP3 UTP6 VAMP5 VAPB VASP VAV1 VCPIP1 VDAC3 VDR VEGFA VIPAS39 VNN2 VOPP1 VPS26B VPS33B VPS35 VPS36 VPS37B VRK3 VSIG1 VTI1A WARS1 WASF2 WDFY1 WDR1 WDR11 WDR26 WDR43 WDR46 WDR5 WDR6 WLS WNK1 WRAP73 WTAP XPA XPNPEP1 XPO1 YDJC YJU2 YME1L1 YPEL2 YPEL3 YPEL5 YTHDC1 YTHDF3 ZBP1 ZBTB17 ZBTB21 ZBTB40 ZBTB43 ZBTB48 ZBTB49 ZBTB7A ZBTB8A ZC3H12A ZCCHC2 ZDHHC20 ZDHHC3 ZDHHC5 ZDHHC7 ZEB2 ZFAND2A ZFC3H1 ZFP36 ZFP36L1 ZFP36L2 ZFP42 ZFX ZGRF1 ZMIZ1 ZMPSTE24 ZMYM2 ZMYM3 ZNF106 ZNF143 ZNF146 ZNF185 ZNF217 ZNF22 ZNF224 ZNF267 ZNF32 ZNF331 ZNF33A ZNF350 ZNF394 ZNF395 ZNF398 ZNF410 ZNF442 ZNF470 ZNF491 ZNF512 ZNF518A ZNF518B ZNF524 ZNF589 ZNF609 ZNF652 ZNF655 ZNF669 ZNF689 ZNF692 ZNF70 ZNF808 ZNF85 ZNF862 ZNFX1 ZPR1 ZSCAN25 ZSWIM6
Column: pnas.2220272120.sd01.xlsx-Sheet1-Unnamed_6
Caption: Dataset S01 (XLSX)  Click here for additional data file

Genes (760): ABCB4 ABCF2-H2BK1 ABCG1 ABHD10 ACTR3 ADAR ADGRE5 ADNP2 AFAP1L1 AGO2 AHSA1 AKT2 ALG13 ALOX5 ALOX5AP AMZ1 ANKRD11 ANKRD28 ANKRD33B ANKZF1 ANXA2R AP3D1 AP3M1 APBB1IP APEH APH1A AREG ARHGAP30 ARID5A ARIH1 ARIH2 ARL11 ARL5B ARL6IP5 ARMC1 ARPP19 ARRDC2 ATF4 ATF7IP ATF7IP2 ATP6V0E1 ATXN1L B3GALT4 B4GALT4 BACH1 BAP1 BAZ2A BCAS2 BCL2A1 BCL2L11 BCL3 BCL7B BCLAF1 BEST1 BLOC1S3 BLTP1 BNIP1 BOD1L1 BOLA1 BRD3OS BRI3 BTG1 BTG2 BTG3 BTK BTLA BUB1 BUD13 BUD23 BUD31 C12orf76 C14orf119 C16orf54 C2CD5 C4orf46 C5orf15 C6orf47 CACNA1F CACYBP CALR CAMK4 CANX CAP1 CAPN2 CASP2 CASP9 CASZ1 CAT CBR1 CCDC18 CCDC32 CCDC57 CCDC59 CCDC86 CCDC9 CCM2 CCNL1 CCNT1 CCR6 CCS CCT4 CD180 CD1D CD24 CD38 CD53 CD69 CD70 CD72 CD79B CD80 CD83 CDC27 CDC42 CDK16 CDK5R1 CDKN1A CDV3 CEBPG CEMIP2 CENPP CEP250 CHD4 CIITA CIPC CLCN4 CLDND1 CLEC17A CLEC2B CMPK2 CMTR2 CNOT1 CNR2 COG3 COX19 CR2 CREBRF CREM CRKL CRYZ CSRNP1 CTDSP2 CTRC CXCR4 CXXC5 CYB561A3 CYBB CYCS CYSTM1 CYTIP DAXX DBF4 DCK DCLRE1C DCP1A DCP2 DDIT3 DDIT4 DDX21 DDX39A DDX3X DDX47 DDX60 DENND2D DENND4A DERL1 DEXI DHPS DIABLO DNAJA3 DNAJB11 DNAJB14 DNAJC16 DNTTIP2 DOCK9 DOK1 DOT1L DPEP2 DPH5 DPY30 DUS2 DUS3L DUSP1 DUSP10 DUSP2 DUSP4 DUSP5 DUSP6 DYNLL1 DZIP3 E2F5 EARS2 ECE1 EDRF1 EGR1 EIF1 EIF1AD EIF1B EIF2AK3 EIF4A1 EIF5 EIF5A ELF1 ELK4 ELL2 ELP1 EMD EMILIN2 EMP3 EMSY EPC1 ERLIN1 ERN1 ESYT1 ESYT2 ETF1 EVL EZH2 EZR FAM156A FAM53C FAM91A1 FANCF FAS FBRS FBXL4 FBXO33 FCRLA FFAR1 FGD2 FGD3 FGR FILIP1L FKBP11 FKBP4 FLOT2 FMNL1 FMNL3 FNDC3B FOS FOSL2 GADD45B GANC GAPT GCNT1 GCSH GDI2 GLDC GLE1 GLYATL1B GM2A GNA13 GNAS GOLPH3L GRAPL GTF2H5 GTF3C4 GTPBP1 H3-3B HAPSTR1 HARBI1 HAUS2 HCST HDAC1 HDAC2 HEBP1 HECA HEG1 HERPUD1 HGSNAT HIC2 HIF1A HIF1AN HIPK2 HLA-DOB HMGB2 HMGB3 HNRNPA3 HNRNPF HNRNPL HNRNPUL1 HPS3 HSH2D HSP90AA1 HSP90B1 HSPA13 HSPA5 HSPA8 HVCN1 HYOU1 ICA1L ICAM1 ICOSLG ID3 IDI1 IER2 IER5 IFI27 IFI30 IFI44 IFI44L IFI6 IFITM1 IFRD1 IGF1 IL10RA IL15RA IL16 IL2RA IL6 IL6ST ILF2 ILK ING3 ING4 INSIG2 INTS5 IRF1 IRF2BP2 IRF4 IRF9 IRGQ IRS2 ISG15 ISG20 JCHAIN JKAMP JMY JOSD1 JUN JUNB JUND KAT7 KBTBD2 KCMF1 KDM2A KDM2B KDM6B KIAA0040 KIAA0753 KIF21B KLF10 KLF6 KLHL24 KRI1 KRR1 LAIR1 LAP3 LARGE2 LAT2 LBH LBR LCK LCN10 LDHA LGALS3BP LINS1 LLPH LONRF1 LPAR5 LPIN1 LRRC25 LRRC59 LSM10 LTA4H LUC7L2 LY6E LY9 LYN MAN1A1 MAN2A1 MANBA MAP3K8 MAPK1IP1L MAPK6 MAPKAPK2 MAPRE1 MARCHF7 MASTL MAT2A MAT2B MATN1 MBD4 MCM3 MED11 MED13 MED13L MEF2D METTL13 MFSD1 MGAT4A MIOS MKI67 MKNK2 MLX MOB3A MORF4L2 MPEG1 MPI MRFAP1L1 MRM3 MRPL54 MRPS25 MRPS31 MSH2 MTHFD2 MTMR1 MTMR12 MTMR6 MTPAP MX1 MYC MYDGF MYO1C MYO1D MZB1 N4BP3 NAPSA NBPF12 NCF1 NCOA3 NCOR2 NECAP1 NFE2L2 NFKB1 NFKBIA NFKBIB NFKBID NFKBIE NFKBIZ NIBAN3 NINJ1 NOP58 NOTCH2 NPIPA9 NR1H2 NR4A1 NR4A2 NR4A3 NSD1 NSUN5 NUP153 NUP58 NXT1 OASL OPTN ORC6 OSGEP OSGEPL1 OSGIN2 OVCA2 OXNAD1 P2RY8 PABPC4 PALS2 PARP1 PCED1A PCK2 PDE4B PDIA4 PELI1 PER1 PFKFB3 PGBD2 PHF19 PI4K2A PIGA PIGP PIGU PIK3CD PIK3IP1 PIM1 PIM2 PIM3 PITPNC1 PKNOX1 PLCXD1 PLEKHF2 PLEKHO2 PLK3 PMAIP1 PNP POLR1F POM121 PPIF PPM1A PPP1R15A PPP1R15B PPRC1 PRDM1 PRDM2 PRDM4 PRDX4 PRMT6 PRRC2C PRUNE1 PSD PTCH1 PTGER4 PTP4A1 PTPN1 PTPN6 PWWP2A PYROXD1 QRICH2 QRSL1 RAB11FIP1 RAB1A RAB30 RAB37 RAD18 RAD54L2 RALB RAPGEF2 RASGEF1B RASSF7 RBBP6 RBBP8 RBM25 RBM38 RBM4B RBM8A REC8 REL RELB RELT RETREG3 RFTN1 RGL2 RGS1 RGS16 RGS2 RHOB RHOH RIC1 RIPK2 RIPOR2 RIPOR3 RLF RNASEL RNF113A RNF141 RNF207 RNF43 RPA2 RPAP3 RPN1 RPRD1B RPS6KA1 RSRC2 RUBCN S100PBP S1PR2 S1PR4 SAMD8 SAR1B SAT1 SBDS SC5D SEC11C SEC14L1 SEC24A SEC61A2 SEC61B SELENOK SEMA7A SETDB1 SGK1 SH2B3 SH2D3C SHCBP1 SHMT2 SIGLEC5 SIL1 SIN3A SIT1 SLA SLAMF6 SLAMF7 SLC20A1 SLC25A33 SLC2A3 SLC35A2 SLC35B1 SLC38A5 SLC49A4 SLC5A6 SLC7A5 SLC8B1 SMAP2 SMCHD1 SMIM14 SMIM17 SMURF1 SNAPC3 SNED1 SNN SNX1 SNX11 SNX17 SNX22 SNX30 SNX9 SOCS3 SPATA2 SPIB SPPL2A SPRYD3 SPSB2 SREBF2 SRGN SRPRA SRR SRSF1 SRSF10 STAT4 STIP1 STX10 STX17 STX5 STX7 SUOX SYT17 TACC1 TAF1D TAGAP TAMALIN TAOK1 TASL TBC1D10C TBC1D25 TBCA TCAF2 TCL1A TCOF1 TENT4A TENT5C TES TFRC TGFBR1 TGIF1 TGIF2 THAP3 THEM6 THEMIS2 TICAM1 TIPE2 TK1 TLE1 TLE4 TLR10 TMEM109 TMEM123 TMEM216 TMEM63A TMEM80 TNFAIP3 TNFAIP8 TOE1 TOGARAM2 TOP2A TP53INP2 TRAF3 TRAF3IP3 TRAF4 TRAF5 TRAM2 TRDMT1 TREML2 TRIB1 TRIB2 TRIM13 TRIM32 TRIM35 TRMO TRMT1L TSC22D3 TSFM TSPOAP1 TSPYL2 TTC9C TUBB2A TXNDC11 TXNDC5 TXNDC9 UAP1 UBALD2 UBC UBE2H UCP2 ULK2 UNG USP11 USP36 UTP3 UTP6 VCL VOPP1 VPS35 VPS37B VPS72 VTA1 WASHC4 WDR37 WDR43 WDR73 WDR77 WDR89 WHAMM WNT16 XBP1 XPO5 YJU2 YME1L1 YPEL5 YWHAH ZBP1 ZBTB10 ZBTB21 ZBTB32 ZBTB5 ZC3H12A ZC3H7A ZDHHC18 ZFAND5 ZFP3 ZFP36 ZFX ZIK1 ZNF10 ZNF133 ZNF146 ZNF17 ZNF181 ZNF232 ZNF234 ZNF280B ZNF302 ZNF322 ZNF326 ZNF331 ZNF337 ZNF394 ZNF397 ZNF419 ZNF460 ZNF512 ZNF577 ZNF585A ZNF594 ZNF644 ZNF671 ZNF687 ZNF75D ZNF766 ZNF772 ZNF790 ZNF860 ZNF92 ZPR1
Column: pnas.2220272120.sd01.xlsx-Sheet1-Unnamed_12
Caption: Dataset S01 (XLSX)  Click here for additional data file

Genes (120): ABLIM1 ACTN1 ADGRG1 AIF1 AQP3 ARID5B BACH2 BHLHE40 BIRC3 CCL4 CCL5 CCR4 CCR6 CCR7 CD248 CD27 CD28 CD8A CD8B CEBPD CLDND1 CORO1B COTL1 CST7 CTLA4 CTSW CXCR3 CXCR4 CXCR6 DUSP1 DUSP2 DUSP4 EEF1B2 EEF1G EFHD2 ERN1 EZR FAM177A1 FCGR3A FGFBP2 FHIT FOS FOXP3 GABARAPL1 GATA3 GIMAP5 GNLY GPR183 GPR65 GZMA GZMB GZMH GZMK HOPX ID2 IKZF2 IL10RA IL2RA IL6ST IL7R JUN JUNB JUND KLRB1 KLRC2 KLRD1 KLRG1 KLRK1 LDHB LDLRAP1 LEF1 LRRN3 LSR LTB LYAR MAL MYBL1 NCR3 NELL2 NFKBIA NKG7 NOSIP NR4A2 NT5E NUCB2 OXNAD1 PASK PBXIP1 PCED1B PDE3B PDE4D PHACTR2 PIK3IP1 PIM2 PRF1 RCAN3 RGS1 RGS10 RTKN2 S100B S1PR5 SAMHD1 SELL SESN3 SLC4A10 SLC7A5 SPOCK2 STAM TCF7 TGFBR2 TIGIT TNFAIP3 TRABD2A TSHZ2 TYROBP YBX3 ZBTB16 ZEB2 ZFP36L2 ZNF331
Column: pnas.2220272120.sd05.xlsx-Sheet1-Dataset_S5_cell_type_markers_for_CD3_population_stratification
Caption: Dataset S05 (XLSX)  Click here for additional data file

Genes (89): ADGRG1 AQP3 ARHGAP15 AUTS2 BHLHE40 C12orf75 CCL3 CCL4 CCL5 CD247 CD320 CD4 CD74 CD8A CD8B CD99 CLIC3 CMC1 CST7 CTSW CX3CR1 CXCR3 DUSP2 EFHD2 FCER1G FCGR3A FCRL6 FGFBP2 FOS FTH1 FXYD5 GNLY GPR183 GSTK1 GZMA GZMB GZMH GZMK GZMM HLA-DPA1 HLA-DPB1 HLA-DRB1 HOPX IL2RB IL7R INPP4B ITGB1 JUNB KLRB1 KLRC2 KLRD1 KLRF1 KLRG1 KLRK1 LGALS1 LTB LYAR MAL MAP3K8 MATK METRNL MYBL1 MYOM2 NFKBIA NKG7 PLEK PLP2 PRF1 RILPL2 RNASET2 S100A11 S100A4 S1PR5 SH2D1B SH3BGRL3 SLC2A3 SLC7A5 SOCS3 SPON2 TGFBR3 TIMP1 TNFRSF4 TRADD TYROBP VIM XCL2 ZEB2 ZFP36L2 ZNF683
Column: pnas.2220272120.sd05.xlsx-Sheet1-Unnamed_4
Caption: Dataset S05 (XLSX)  Click here for additional data file

Genes (742): AAK1 AARS1 ABCA5 ABCB7 ABHD14A ACACB ACAP2 ACTB ACTR3 ACTR8 ADAR ADGRE5 AGFG1 AGPAT5 AK2 AKT3 ALG12 ALG9 ALKBH2 ALOX5AP ANK3 ANXA4 AOPEP APOBEC3G APOL2 APOL6 APPBP2 AQP3 AQR ARHGAP26 ARHGDIA ARHGEF18 ARHGEF2 ARID1A ARID1B ARID2 ARRDC2 ASAP1 ATF7 ATG4B ATP2B1 ATP5IF1 ATP5MK ATP6V0B ATP8A1 ATPAF2 ATR ATRX AXIN1 BACH1 BANF1 BAZ1A BBS2 BCL2A1 BCL6 BIRC2 BLOC1S1 BORCS5 BPGM BPTF BRCC3 BRD2 BRD8 BST2 BTAF1 BTBD2 BTN2A1 BTN3A3 C21orf91 C5orf63 CALM1 CAMK4 CAND1 CAPN7 CARS1 CASP1 CASP10 CASP8AP2 CATSPER2 CCAR1 CCDC198 CCDC85C CCDC93 CCDC97 CCL4 CCT5 CD38 CD46 CD47 CD69 CD74 CDC27 CDHR4 CDK10 CDKN1A CENPP CEP164 CEP290 CEP78 CERK CFAP44 CFAP68 CHD7 CHKA CHMP1A CHMP5 CHP1 CHURC1 CISD2 CITED2 CIZ1 CLIC1 CLK2 CLN3 CLOCK CLSTN3 CMPK2 CNIH4 CNPPD1 CNTRL COL28A1 COLGALT1 COX4I1 COX5A CPD CPNE3 CREM CRTAM CRYBG1 CTNNA1 CTNND1 CTRC CTSB CUL3 CX3CR1 CXCR6 CYTH1 CYTH2 CZIB DCK DDA1 DDIT4 DDX60 DEF6 DENND4C DEPDC5 DHX58 DIP2C DMAC2L DMXL1 DNAJA4 DNAJC13 DNAJC4 DNM2 DNMT3A DOCK11 DPF2 DROSHA DTX3L DXO DYNLRB1 ECE1 ECSIT EEF1A1 EEF1B2 EEF1E1 EEF1G EEF2 EEIG1 EFL1 EGR1 EHD1 EIF2AK2 EIF2B4 EIF3E EIF3L EIF3M EIF4B EIF5A ELOB EMP3 ENTPD4 ERAP1 ERI3 ERMN ERN2 ETFDH EXTL3 FAHD2A FAM177A1 FAM91A1 FBXL20 FBXO25 FBXO44 FBXO6 FERRY3 FGR FHIP1A FHOD1 FILIP1L FLCN FMN1 FOS FOSB FRMD4A FSTL4 FTO G2E3 GAA GABARAPL1 GABRG2 GBA1 GBP1 GCNT2 GEN1 GGCX GIMAP4 GLIPR2 GOLGA8A GOLM1 GPCPD1 GPHRA GPRASP1 GPSM2 GRIPAP1 GRM6 GRSF1 GZMA GZMB H2AC18 H2AC25 H2BC21 H2BC8 H4C15 HADHA HARS2 HAUS1 HAUS7 HDAC2 HDAC4 HEATR5A HECW1 HEMK1 HERC2 HERC6 HEXIM1 HIF1AN HIVEP1 HLA-DPA1 HLA-DRA HMBOX1 HMG20A HMGN2 HNRNPU HRH4 HS3ST3B1 HSBP1 HSH2D HSPA1A HSPA1B HSPA4L HSPA6 HSPA8 IAPP ID2 IER2 IFI35 IFI44 IFI44L IFI6 IFIT1 IFIT2 IFIT3 IFIT5 IFITM1 IFITM2 IFT57 IFT74 IKBIP IKZF2 IKZF3 IKZF4 IL1RAP IL2RB IL4R INPP5D INSIG2 INTS1 INTS11 INTS6 INVS IQGAP2 IRF7 IRF9 ISG15 ISG20 ITGA4 ITGA5 IVD IVNS1ABP KDM2B KDM5C KIR2DL3 KLF10 KLF13 KLHL5 KLRD1 KNTC1 KPNB1 KRR1 L3MBTL2 LAIR1 LDB1 LETMD1 LGALS9 LIG3 LIN7C LMAN2 LMO7 LOC102724594 LPIN1 LPIN2 LRBA LRRC28 LRRC37A2 LRRFIP2 LTBP4 LY6E LYZ M6PR MAF1 MAN2A2 MAN2B1 MAP3K3 MARCHF7 MARCHF8 MARF1 MBD3 MBNL3 MCM6 MED13L MED24 MEF2A METTL16 MGAT4C MIER2 MKNK1 MLF2 MLLT10 MOV10 MPST MPV17L MRPL28 MRPS14 MRPS23 MSANTD4 MTMR12 MTO1 MTPAP MTX2 MVB12A MVP MX1 MX2 MXD4 MYL12A MYO9B NBPF14 NBPF9 NCAPD2 NCAPH2 NCBP2AS2 NCBP3 NDEL1 NDST2 NDUFAF5 NDUFS6 NEDD1 NEK4 NELL2 NEMP1 NFE2L1 NFIC NIN NINJ1 NIP7 NIPA1 NKTR NLE1 NLRP2 NMI NOL8 NPEPPS NR2C2 NRBP1 NRIP1 NSL1 NTPCR NUP85 NUP93 NUP98 NXF1 OAS1 OAS2 OAS3 OASL OLA1 ORMDL2 OXSM PABPC1 PABPN1 PACS1 PACS2 PAIP1 PALB2 PALM2AKAP2 PALS2 PAPLN PARP14 PARP2 PARP9 PATL2 PCNX1 PDCD6IP PDE4D PDE4DIP PDP1 PELP1 PER1 PEX2 PFKFB3 PFKP PFN1 PGAM1 PGAP6 PGBD2 PGM3 PHAF1 PHB1 PHF11 PHF12 PHKA2 PHYKPL PIGA PIK3C3 PIK3IP1 PIP4K2C PLCB2 PLCG1 PLCG2 PLEK PLEKHG2 PLK2 PLSCR1 PLXND1 PMEPA1 PNPO POFUT1 POGLUT3 POLR2A POU2F2 PPM1K PRC1 PRF1 PRKCD PRR13 PRR19 PRR5L PSMB10 PSMB8 PSMB9 PSMC5 PSME1 PSME2 PTBP1 PTCD3 PTCH1 PTGES3L PTPRE PUM1 PURA PVR QTMAN RAB11A RAB11FIP3 RAB11FIP4 RAB29 RAB3GAP2 RAB8B RAB9A RAC2 RALBP1 RALY RANBP10 RARS1 RASA2 RASA4 RB1CC1 RBBP6 RBSN REC8 RECQL5 REEP5 RELA RELT RESF1 REST REV3L RGL2 RGS2 RIC8A RIOK3 RNASEH2B RNF10 RNF14 RNF2 RNF213 RNF24 RPAP1 RPAP3 RPL10 RPL13A RPL17 RPL29 RPL3 RPL4 RPL5 RPL7 RPL7A RPL8 RPL9 RPS11 RPS13 RPS14 RPS15A RPS16 RPS18 RPS23 RPS25 RPS27A RPS3 RPS3A RPS4X RPS5 RPS8 RPSA RREB1 RRN3 RSAD2 RTEL1 RTTN RUFY2 SAMD9 SAMD9L SAT1 SC5D SCAMP1 SCAMP4 SCARB2 SDHD SEC14L2 SEC23IP SEC31A SECISBP2L SENP1 SERPINB9 SERTAD1 SESN3 SETD5 SF1 SF3B3 SGCB SGF29 SH2D1A SHFL SHISA5 SHLD1 SHMT2 SHPRH SIL1 SINHCAF SIRT5 SKIL SLA SLC10A3 SLC16A7 SLC1A2 SLC20A1 SLC25A1 SLC25A11 SLC25A3 SLC26A4 SLC2A5 SLC31A1 SLC37A1 SLC39A10 SLC52A1 SLC5A6 SLC7A5 SLC7A6 SLCO3A1 SLFN11 SLFN13 SMAD2 SMARCA2 SMG6 SNAP23 SNRK SNX11 SNX14 SOCS3 SOS2 SP1 SP100 SP110 SP2 SPAG16 SPATA6L SPDYE2 SPOP SREBF1 SRP19 SRSF3 ST3GAL3 ST8SIA4 STAT1 STAT2 STIL STIM2 STMP1 STN1 STX7 SUMO1 SUPT6H SYF2 TAF1D TAF2 TAFAZZIN TANC2 TAP1 TATDN3 TBC1D3L TERF2 TESPA1 TG TGIF1 TK1 TMBIM1 TMEM8B TMEM94 TMSB10 TMSB4X TNF TNFAIP3 TNIK TNRC6B TNRC6C TOB1 TOB2 TOP3A TOPBP1 TP53 TP53BP1 TPCN1 TPM3 TPT1 TRAPPC1 TRAPPC2L TRAT1 TRIM14 TRIM21 TRIM25 TRIM44 TRIM56 TRIM59 TRIOBP TRIP11 TRMO TRMT1 TSTD1 TSTD2 TTBK2 TTLL3 TTLL4 TUBA1B TUBA4A TUBB TXNDC11 UBA7 UBE2L6 UBE2Z UBE3A UBL4A UBR7 UQCR10 USP18 USP25 USP3 USP7 USP8 VAT1 VPS13A VPS41 VPS51 WDR59 WDR77 WIPF2 WSB1 WWP1 XAF1 XPO5 XPO6 ZBED5 ZBP1 ZBTB35 ZBTB37 ZC3H14 ZC3H7A ZDHHC3 ZDHHC7 ZKSCAN1 ZMYM4 ZNF148 ZNF250 ZNF33B ZNF395 ZNF441 ZNF480 ZNF500 ZNF506 ZNF518B ZNF585B ZNF616 ZNF646 ZNF726 ZNF774 ZNF780A ZNF799 ZNF81 ZNF850 ZNF880 ZRSR2
Column: pnas.2220272120.sd04.xlsx-Sheet1-Dataset_S4_DEG_found_in_Smart2-Seq_RNA-seq_-_COVID-19_subjects_Comparison_between_untreated_controls_and_Foralumab
Caption: Dataset S04 (XLSX)  Click here for additional data file

Paper: PMC10243127 (part 1 of 2)
